Source: Rummagene, which extracts columns of genes from supplementary tables. Genes are given as human symbols even where the study used another organism, and not in the table's order.

Genes (7): COL10A1 COL1A2 COL2A1 COL11A1 ACAN SOX9 COL9A1
Column: 12015_2014_Article_9581.pdf-1-Unnamed_0

Paper: PMC4412587
